Paper: PMC12898092
Gene lists read by software from the paper's tables and supplementary files (Rummagene). Names were converted to human gene symbols, whatever the organism studied; row order is not kept.

Column: ijms-27-01303.nxml-Table_1-Protein_Gene
Genes (8): CALR GATA4 HOPX ITPR2 MEF2C NKX2-5 NOTCH1 TGFBR2
